Gene lists read by software from the paper's tables and supplementary files (Rummagene). Names were converted to human gene symbols, whatever the organism studied; row order is not kept.

Genes (5): CD68, GZMB, HR, NCAM1, PECAM1
Column: KCBT_25_2390205.nxml-Table_4-Variable

Paper: PMC11321415
